Paper: PMC13557453
Gene lists read by software from the paper's tables and supplementary files (Rummagene). Names were converted to human gene symbols, whatever the organism studied; row order is not kept.

Column: BIOS_003_032903_SD001.pdf-0-Target
Genes (6): CD4, CD8A, NCAM1, CD19, CD69, CD14
